Paper: PMC7589120
Source: Rummagene, which extracts columns of genes from supplementary tables. Genes are given as human symbols even where the study used another organism, and not in the table's order.

Column: antioxidants-09-01020.nxml--Gene
Genes (15): AP4M1, AP4S1, CRAT, DDHD1, FUCA1, GLB1, GTPBP2, KMT2B, MAN2B1, MTSS2, PCSK2, REPS1, RNASEH2B, TBCE, VAC14
